Paper: PMC12214484
Source: Rummagene, which extracts columns of genes from supplementary tables. Genes are given as human symbols even where the study used another organism, and not in the table's order.

Column: 41598_2025_Article_5489.nxml-Table_1-Gene
Genes (32): ABCG2, ABCG5, ABCG8, AHSG, APOA1, CALR, CD36, CDH1, CYP7A1, EGF, EGFR, FASN, FGF21, FOS, GPT, HSP90AA1, HSPA5, HSPB1, HSPD1, IGF2, JUN, KRT18, LDHA, LIPC, NQO1, PLG, PPARG, PRKCA, SCARB1, SLC10A1, STAT3, VTN

Column: 41598_2025_5489_MOESM7_ESM.docx-0-Gene_Symbol
Genes (151): ABCB4, ABCB6, ABCC3, ABCC4, ABCG2, ABCG5, ABCG8, ACADM, ACO2, ACTG2, ADPRH, AHSG, AKR1D1, ALAD, ALDH3A2, ANGPTL8, APCS, APOA1, ARSA, ATP11A, ATP7B, AURKA, BCL2L1, BIRC5, CALR, CBS, CCNA2, CCNB1, CD36, CDH1, CDH3, CDK1, CDKN3, CLDN1, CLPS, COQ4, CP, CST3, CYP17A1, CYP1B1, CYP27A1, CYP7A1, CYP7B1, DLAT, DLL4, DLST, DMBT1, DNMT3B, DPP4, EGF, EGFR, EIF2AK3, ENPP2, EPHX1, ERP29, F10, F2, F5, F7, FASN, FETUB, FGA, FGB, FGF21, FGFR3, FITM2, FOS, GALNS, GHR, GPT, GUSB, GYPC, HADHA, HMGA1, HSP90AA1, HSPA5, HSPB1, HSPD1, IFI27, IGF2, IKBKG, IL1R1, IRF5, ISYNA1, JUN, KIT, KLF6, KNG1, KRT18, LBP, LCAT, LDHA, LDLR, LIPC, MAPK9, MBL2, MCCC2, MET, MKI67, MMP11, MMP14, MSH6, MUC5AC, NDRG1, NOTCH4, NQO1, NR1I3, NRG1, PCSK9, PCTP, PDGFA, PEX1, PGR, PHB2, PKD2, PKLR, PLA2G6, PLG, PLK1, PLS3, PNKD, PPARG, PRDX4, PRKCA, PRR11, PRSS2, PRTN3, RBP4, S1PR2, SCARB1, SEPTIN5, SLC10A1, SLC10A2, SLC1A2, SLC22A2, SLC22A5, SLC22A7, SLC25A37, SLC33A1, STAT3, TAT, TGFA, THBD, TMEM67, TNFRSF1A, TOP2A, TRPM6, TTPAL, UGT1A9, VTCN1, VTN
